Paper: PMC10789951
Source: Rummagene, which extracts columns of genes from supplementary tables. Genes are given as human symbols even where the study used another organism, and not in the table's order.

Column: crt-2022-958.nxml-Table_1-Gene
Genes (7): ARC, FBXO31, JRK, KLHDC4, LY6K, NUMA1, PSCA

Column: crt-2022-958_S6_Table.pdf-0-Gene; crt-2022-958_S6_Table.pdf-0-Symbol
Genes (6): ARC, DEFB108B, KLHDC4, NFKBIL1, PSCA, PTPRQ
